Paper: PMC11932635
Source: Rummagene, which extracts columns of genes from supplementary tables. Genes are given as human symbols even where the study used another organism, and not in the table's order.

Column: 2359-4292-aem-69-01-e240293.nxml-Table_2-Gene
Genes (7): GCKR, PIK3R1, LMNA, AKR1C3, CYP21A2, VDR, LHCGR
